Gene lists read by software from the paper's tables and supplementary files (Rummagene). Names were converted to human gene symbols, whatever the organism studied; row order is not kept.

Genes (17): AKTIP, CNEP1R1, CNTN2, FBXL19, FMOD, FTO, GNAO1, HEATR3, IPO9, IRX6, KCNT2, LMOD1, MMP2, PPFIA4, RGS1, SALL1, ZNF423
Column: v1.xml-Table_2-gene_symbol

Paper: PMC3346677
